Paper: PMC9448541
Source: Rummagene, which extracts columns of genes from supplementary tables. Genes are given as human symbols even where the study used another organism, and not in the table's order.

Column: JO2022-2813938.nxml--Gene_name
Caption: levels were normalized to GAPDH. The primers used for quantitative PCR are presented in **Table 2**  The sequence of the primersCALCRLCNR2GPR183GNAI1GAPDHGATMP4HTMSLC22A16CHI3L1CLEC12 AGATA2
Genes (10): GAPDH, CHI3L1, CALCRL, SLC22A16, GNAI1, GATM, GPR183, CNR2, GATA2, P4HTM
